Paper: PMC8441297
Gene lists read by software from the paper's tables and supplementary files (Rummagene). Names were converted to human gene symbols, whatever the organism studied; row order is not kept.

Column: ACEL-20-e13460.nxml--UCSC_RefGene_Name
Caption: discordance by increasing age in males with FDR < 0.05 (corresponding to p < 5.**2**)  Top significant discovery CpGs found in male twins (p < 1e‐06)ELFN1C1QL4FAM19A1SULF2GABRR1ARPC1BPRPH2SPEGEPHB3ARHGEF18CPLX3TOMM20LC10orf90ANK1TCF21PCDHGNACAMAD1L1
Genes (17): ARHGEF18, SULF2, ANK1, ARPC1B, C10orf90, TOMM20L, CPLX3, MAD1L1, GABRR1, EPHB3, ELFN1, C1QL4, PRPH2, SPEG, NACA, TCF21, TAFA1
